Paper: PMC13660068
Source: Rummagene, which extracts columns of genes from supplementary tables. Genes are given as human symbols even where the study used another organism, and not in the table's order.

Column: 12916_2026_5152_MOESM2_ESM.xls-Table_S14-Table_S14_MAGMA_FDR_MAGMA_0_05
Genes (644): SLC10A4, GMIP, MAP1LC3A, RBPJL, TP53I13, NAB2, THBS1, IST1, KIAA1143, RFX8, ZNF92, CENPT, FNDC3B, ASPDH, ZKSCAN8, TMEM178B, FAF1, PAPPA, TPM3, PSMD14, PCNT, PHOSPHO2-KLHL23, RRAGB, NCAN, GRINA, GNG12, DDHD2, CACNA1C, H1-5, LRRC3C, SNTB2, EIF5B, ZNF445, FYN, CEP104, NT5DC2, ACTN3, CYP2R1, NIP7, LAX1, ADAMTS19, PLPP5, HROB, BSN, RNF5, MAGEH1, DEFB125, NT5DC1, ATP13A1, SPCS1, LIMK2, PRKCA, ZKSCAN7, TERF2, VAC14, MYL7, PKMYT1, SPICE1, FAM124B, LMBR1L, TMUB2, STK39, RRBP1, H2BC17, IL21, CWC22, FGFR1, PARD6A, UBAP2L, SYNE1, HSD11B1, SPEF1, ZNF662, POLB, KCTD2, TMED6, EDC4, SLC17A1, CILP2, AS3MT, VPS9D1, KCNG1, TP53INP2, WFDC12, BOLL, SRBD1, LMAN2L, CCDC87, BGN, MRPS33, KRI1, BTN3A2, SLC9C1, MATN4, GNG5, IP6K1, FANCA, MSH5, MTX1, MZF1, ZIC4, INSYN1, TNKS, UBE2QL1, TRPC4AP, BAG5, GFOD2, SLC4A10, IQCH, TRIM46, USP51, CACNA1I, TSNAXIP1, ILF3, VPS45, GIT1, ANKRD31, OTUB1, SLC38A9, RBKS, ASH1L, ATP2B3, CDCA2, TBC1D21, NPTX1, THRA, ZFP57, C16orf86, CSE1L, CIP2A, ANKHD1, UBD, OSBPL2, SSBP2, B3GAT1, RCOR2, PLCL1, TSBP1, MCHR1, GSDMA, ORMDL3, GPANK1, NME1-NME2, SLC7A6, PKIA, UTP4, ZNF501, NCAM1, TMEM258, H2BC7, INSYN2B, TENM4, ZNF512, ABT1, LETM2, MYH7B, MSRA, HTR6, OSBPL9, SPIRE2, COG8, ST3GAL3, SLC17A3, SPIDR, RIMS1, SEMA3F, VAV3, MRPL32, MDGA2, H4C2, TRIM38, CACNB2, KCNG2, PLB1, COA1, RBX1, KMT2E, TSPAN2, H4C1, ZNF324B, TMEM8B, RIN1, KMT2D, MBTD1, FMNL2, ZBTB16, HAPLN4, INPP5E, H4C8, NRXN1, ENTREP1, WDFY3, IDNK, PSMD3, KCNN2, SF3B1, CENPE, PDF, ZSWIM6, CCAR2, MARK2, ZNF322, AMIGO3, ST13, SERF1A, NMB, OR1M1, HECW1, OR5M8, FES, POLD2, SEC11A, GASK1A, DNAJB7, PSKH1, RIT2, HLF, SLC4A1, OR2B3, SPATA33, EPB41L4A, CTNNBL1, PBXIP1, DAND5, URGCP, SEMG2, NHSL1, SLC17A4, PHF10, RNF123, PLEC, NR1H2, MSI1, ZSCAN12, SLC34A1, SPTBN2, LTAP1, YKT6, PC, STIMATE-MUSTN1, XPNPEP3, ZPBP2, UBE2D3, TMEM219, SERPINE2, GSDMB, INO80E, MAPK1, DENND2A, ANKRD40, ST8SIA6, ZNF165, GANC, ITIH4, UBE2E3, MCTP1, TMEM196, NAA40, CDKN2C, KCNS1, SOX10, BCL11B, GPR85, SLC35A4, BAG6, MED24, TPM2, RBMS3, PUF60, SUGP1, SMARCAL1, TSHB, HLA-DQA1, SLC9B1, PSMB6, DZIP3, RBBP4, CDAN1, TRAPPC2, ZSCAN23, MAD1L1, LYG2, TMEM108, NCOA6, GNL3, CCDC62, CAMK2B, ZNF821, SEMG1, SFMBT1, APBB3, DEPTOR, GTF2IRD1, DACH2, IKBKB, PMF1-BGLAP, TFAP2B, GABRR1, DOC2A, UBE2D4, U2AF1L4, ZNF660, ST18, CYP17A1, SLMAP, LSS, RPS6KA2, XPNPEP1, HSPE1-MOB4, SPHKAP, LYSMD4, RBM4, RFTN2, NDUFA13, SRPK2, ZNF835, PM20D2, CSDE1, CUL4A, KLHL24, CLCN6, NUTF2, FADS1, NKAPL, ATP5PD, SAT2, PGBD1, HSPE1, SCRIB, PRRT1, REV1, NPR2, ABCD3, OR12D3, C1orf185, GNAT1, STAU1, H3C12, CENPW, CSK, HLA-DRB1, MRPS24, SCRT1, USP4, GABRR2, PDE1C, TRMT61B, LAMC1, URGCP-MRPS24, MUSTN1, ETS2, HSPD1, TRANK1, LSM1, SCAMP1, SLC25A17, H2AC1, ADD3, ARMC7, ZFYVE21, WFDC5, MLH1, ASTN2, ZNF276, ZKSCAN4, H6PD, SF3B2, ANKS1B, PRRC2A, PAQR4, MYH15, UBTF, BLVRA, PPIA, NSD3, YIF1A, UBAP2, SLC25A2, COA8, ZMIZ2, EIF4EBP3, ALPK3, SLC35F4, GAPDH, PRDM5, WSCD2, CCS, TAOK2, UBA1, HAX1, RNF185, WTAP, ATXN1L, SLC8A3, CFAP44, VCAN, PBRM1, SH3GLB2, CLASP2, SCN8A, ALAS1, KLC2, RPRD2, ASAP1, RBM24, ACD, CEP120, PKD1L3, PRPF3, H2BC4, GPR157, WDR73, SPATC1L, MINAR2, GARNL3, NBL1, TRNP1, PARP10, ATXN7L3, ZSCAN9, MUC1, AUTS2, TUBB, KIF15, ZSCAN16, PACSIN2, RORB, MACROD2, H2AC16, GSDME, STK17A, TRIM27, NPM1, AGAP1, PACS1, DNAJC17, SEC16A, OR2B2, MYBPC2, TOP6BL, CX3CR1, GUSB, ZNF132, OR2J2, PLEKHG1, THBS3, SLC9B2, TLE4, PTCH1, ZSCAN31, CDH8, FAM151B, NAPSA, PIGU, YJEFN3, AEBP1, SLC17A2, KCTD13, FGF12, ZNF584, HDAC9, PRKAG1, FER1L5, DBNL, MST1, TNFRSF4, FOXO6, MAPK3, KIF9, GNRH1, H2BC15, TLR9, PTDSS1, SLC44A2, MTHFR, RBM6, ECT2L, HBEGF, MAP3K1, PIK3C2B, ALMS1, SRA1, PPP1R13B, TYW5, BTN1A1, PMF1, RALB, TRIM10, ATXN7, SNAP91, IL2, HAPLN1, MSMP, CD47, STARD9, PRKD1, QTRT1, ASB16, CRACDL, DIP2A, EPB41L5, SIDT1, OSTF1, POLM, ITIH1, ANKHD1-EIF4EBP3, LRRFIP2, SUMO2, DOCK2, CCDC50, SRSF12, BDH2, CNIH2, GAL3ST3, SLC12A2, PI3, STIMATE, ZNF197, REEP2, C2orf69, ZNF592, CIZ1, ZSCAN2, RBM4B, SLC27A5, DUSP10, SFTA2, GPSM3, EEF1A2, HDAC5, MAU2, UTP18, SCFD2, BIN3, H4C13, RAB12, RAB9A, NEK4, NHSL3, FEN1, FDPS, RPGRIP1, CLIP2, VPS4A, CCDC175, GATAD2A, COX8A, EIF2B4, RAB1B, SEM1, GADD45G, H1-1, NBAS, UBE2J1, ATP5MC3, PSMA2, TLN1, VPS39, H2BC5, CHTF8, FAM20A, FAM221B, STK4, BORCS7, DUSP9, NME1, PROZ, HLA-DQB1, NHLH1, TARS2, MAIP1, PLEKHO1, CD14, SP4, NT5C, PPM1F, CCNQ, ZCCHC2, ECM1, ENPP2, NDUFS2, SPDYE1, SNX3, PJA1, PRDM11, C1orf167, MEF2A, ZMYM1, LAMC3, TENT5B, SLC7A6OS, NGEF, MTSS2, CTSF, PTK2, GLT8D1, SETD6, GGT7, BABAM2, UBQLN1, SENP3, TM6SF2, PIERCE1, SPATS2L, GRIN2A, GCK, CISD2, TRIM28, ZKSCAN3, MACROD1, MYRF, FADS2, AFG1L, H2BC13, ITCH, SLC2A5, ATP1B3, BAG4, KCTD9, BTN2A2, ATP11B, STAB1, TTBK2, SIPA1L2, PGAM2, ZSCAN26, SH2D6, CLCA4, DDN, PLXNA2, TRIM31, LRFN4, BTN2A1, SPINDOC, FOXI3, PCYT1B, RANBP10, PCID2, MFHAS1, PRKD3, HEY2, HDAC7, GABRA4, CTAGE9

Column: 12916_2026_5152_MOESM2_ESM.xls-Table_S15-Table_S15_PLACO_FDR_PLACO_0_05
Genes (168): TRIM27, HDGFL3, PGBD1, MUSTN1, PSORS1C1, DNAJC12, MLH1, NT5DC2, AGPAT1, VARS1, SLC22A7, BABAM2, PRRT1, STAB1, TCF4, FGFR1, SRA1, C6orf15, HBEGF, ABT1, ALAS1, SCGB1D2, FADS2, ZSCAN23, OR2B2, IK, BTN2A1, ZMAT2, GNL1, STIMATE-MUSTN1, FADS1, BNC1, H2BC13, YKT6, H4C13, ZSCAN16, MSRA, YWHAE, HAPLN1, NRXN1, RNF5, THBS3, ZMYM1, PARP10, STIMATE, WDR82, VWA7, TM6SF1, PVR, SSBP2, SLC41A1, H4C8, PLEC, ZKSCAN4, CD14, SFTA2, RAB29, H3C11, TRIM31, FAF1, XPNPEP1, PLEKHA2, C16orf86, PBRM1, PRM2, SLC39A10, H2BC7, H1-5, ITIH4, BAG6, TRIM38, RBPJL, SPATS2L, ZSCAN26, ZSCAN9, HARS1, ZCCHC7, SLC17A1, KLHL24, FYN, SND1, ZNF165, L3HYPDH, OR12D3, DCST2, ATP6V1G2, GRINA, ZKSCAN3, DDR1, HARS2, ADAMTS19, STK17B, CDKN2C, GPSM3, PRRC2A, BAHCC1, PLCL1, CAMK2B, HLA-C, TMCO6, MSH5, H2BC17, BTN3A3, TMEM258, H2BC5, ERBB2, RALB, MAIP1, TRIM39-RPP21, LRRFIP2, EIF4EBP3, SLC4A9, H2AC16, LSM2, AFG1L, BTBD1, ITIH1, SIPA1L2, ZSCAN31, LETM2, H4C1, TRIM39, TUBB, TRIM26, H2BC15, FURIN, MAD1L1, EGFL8, PBXIP1, SNAP23, PLEKHO1, GNL3, SCFD2, ZBTB7B, ANKHD1, CAMTA1, ZKSCAN8, JKAMP, MYRF, UBD, TRIM46, GLYCTK, C2orf69, NKAPL, RPS6KA2, SLC4A1, SH2D6, MUCL3, NSD3, PRMT7, PPP1R18, VPS45, CPNE7, FEN1, BTN3A2, GLT8D1, H3C12, AGER, H3C3, MSH3, SFMBT1, GTF2H4, SLC17A3, ZSCAN12, ANKHD1-EIF4EBP3, TFAP2B, WDR55, NDFIP2
